Source: Rummagene, which extracts columns of genes from supplementary tables. Genes are given as human symbols even where the study used another organism, and not in the table's order.

Genes (8): C5, C4A, C6, C12orf57, C7, C9, C2, C3
Column: pone.0128950.s004.xlsx-Data_aggregated-Unnamed_1
Caption: Diversity data across all species per site.(XLSX)  Click here for additional data file

Paper: PMC4510542
